Paper: PMC10198946
Gene lists read by software from the paper's tables and supplementary files (Rummagene). Names were converted to human gene symbols, whatever the organism studied; row order is not kept.

Column: 18_2023_4799_MOESM4_ESM.xlsx-Sheet_1-Table_S4_mRNA_targets_with_increased_and_decreased_m6A_peaks_in_SKBR3_cells_overexpressing_full-length_VIRMA_fold_change_2_and_padj_0_05
Caption: Table S4. mRNA targets with increased and decreased m6A peaks in SKBR3 cells overexpressing full-length VIRMA (XLSX 147 KB)
Genes (730): AAK1, AARS1, ABCA12, ABCC5, ABHD15, ABR, ACMSD, ACOX3, ACVR2B, ACYP2, ADAMTS17, ADCY3, ADGRL1, ADGRL2, ADIPOR2, ADM2, ADORA2A, ADPRHL1, AGAP1, AGO3, AHDC1, AHNAK2, AIMP2, AKAP13, AKAP17A, AKT1S1, ALDH1B1, ALDH1L2, ALPK1, ANK3, ANKDD1A, ANKFY1, ANKHD1, ANKHD1-EIF4EBP3, ANKLE2, ANKRD11, ANO3, ANXA8, ANXA8L1, AP5M1, APBB2, APOBR, ARGLU1, ARHGAP12, ARHGAP40, ARHGEF2, ARRDC2, ARRDC3, ARRDC4, ARSG, ATAD5, ATF7IP2, ATP11A, ATP2B4, ATP2C2, ATP8B1, ATP8B2, ATXN1, AZGP1, B3GNT3, B3GNT4, B4GALNT3, BASP1, BCLAF3, BEND3, BLM, BRCA1, BRF1, BRI3BP, BRWD1, C11orf86, C14orf132, C15orf61, C17orf107, C1QL4, C1orf216, C1orf35, C4orf46, C5orf34, CACNA1H, CALR, CAMTA1, CAPN12, CAPN15, CARHSP1, CARS1, CBLB, CBR3, CBS, CBX4, CCDC136, CCDC14, CCDC80, CCNI, CCNO, CCSER1, CD7, CDC20B, CDC25A, CDC42BPA, CDCA2, CDCA4, CDK19, CDK5R1, CDRT4, CEACAM6, CEBPG, CENPF, CEP120, CEP250, CEP72, CEP78, CEP85L, CHAC1, CHAF1A, CHFR, CHRNA5, CHRNE, CIRBP, CIROZ, CIRSR, CLCN3, CLDN7, CLIP1, CLMB, CLN5, CLP1, CLPTM1L, CLSPN, CMTM8, CNST, COBL, COL12A1, COMMD4, COQ2, COX19, CPAP, CPT2, CPZ, CREB1, CREBRF, CRELD1, CRYBG2, CRYM, CSF1, CSNK1A1, CSPG5, CTSC, CTU2, CX3CL1, CYB5D2, CYBC1, CYP19A1, CYP2U1, CYTH2, DAPK1, DAZAP2, DCLRE1B, DCTN4, DDIT3, DDIT4, DEPP1, DERL2, DHRS4L2, DIABLO, DIO2, DLL4, DNAJC10, DNAJC3, DOLK, DPH6, DRD4, DTL, DTNB, DTNBP1, DUSP1, DUSP6, DYNC2I1, E2F2, E2F3, ECD, EEPD1, EFNB2, EGR1, EHHADH, EIF2AK1, ELFN2, ELOVL6, EML2, EML3, ENOSF1, EPHA4, EPOP, EPPK1, EPS8L1, ERCC1, ERCC6L, ERN1, ERRFI1, EXPH5, F7, FADS2, FAM107B, FAM111B, FAM124A, FAM135A, FAM167A, FAM20C, FAM228B, FAM78A, FASTKD1, FBRSL1, FBXL3, FBXO11, FBXO25, FEN1, FHIT, FIBIN, FICD, FIGNL1, FJX1, FKBP15, FKRP, FOS, FOSB, FSIP1, FZD8, GABBR2, GABPB2, GADD45A, GALNT6, GASK1B, GCNT1, GDF11, GGPS1, GGT6, GIPR, GJC1, GLUD2, GNAZ, GOLGA8A, GOLGA8B, GOLM1, GORAB, GOSR1, GP1BB, GPR78, GPRC5C, GPRIN1, GPRIN3, GPT2, GPX8, GTF2IRD2B, GTPBP2, H2AX, HCFC1, HDLBP, HEATR1, HEBP2, HEMK1, HERPUD1, HEXD, HGS, HILPDA, HIP1, HIVEP1, HJURP, HOXC6, HOXC8, HOXC9, HPS6, HSPA1A, HSPA1B, HSPA2, HSPA4L, HSPA5, IARS1, IER5, IFITM10, IFT88, IGFBP5, IL17D, IL17RC, IL7, IL9R, IPO9, IRS1, ISG20L2, ITPKB, ITPRIPL2, JADE2, JMY, KANK4, KAT14, KATNB1, KCNC4, KCNG3, KCNJ11, KCNMB2, KCNS3, KCTD12, KDM7A, KIAA0319, KIF20B, KIF24, KIF26A, KIF27, KIF7, KITLG, KLF2, KLF6, KLHDC7B, KLHL23, KNDC1, KNL1, KREMEN2, KRT40, KRT86, KRTAP5-1, KRTAP5-2, KSR1, LDAH, LDLR, LGALS8, LHFPL2, LIG1, LMO4, LPAR2, LRFN1, LRFN3, LRFN4, LRG1, LRP12, LRRC27, LRRC8D, LRRC8E, LRRK1, LUZP1, MACC1, MACF1, MAFF, MAGEE1, MAGT1, MALL, MAML3, MAP3K1, MAP3K13, MARK4, MBD5, MCF2L, MCM10, MCM2, MCM5, MCM8, MDC1, MDN1, MET, METAP1D, METTL21A, MFHAS1, MFSD11, MFSD12, MGST2, MIA2, MID1, MIS12, MISFA, MKI67, MKNK1, MLPH, MMP24OS, MMS22L, MNX1, MOB3C, MOGS, MOK, MON2, MORC4, MROH1, MSH6, MSRB1, MTA3, MTCL1, MTHFD1, MTMR3, MTMR9, MUC15, MUC20, MUC4, MXRA8, MYCL, MYEOV, MYH10, MYORG, MYRF, NANOS1, NAT9, NAV2, NCS1, NDC1, NDEL1, NECTIN1, NES, NFE2L3, NFIB, NIBAN1, NIPAL1, NKAIN4, NOPCHAP1, NPEPL1, NR1D2, NR2F2, NRARP, NRK, NRL, NRP1, NTN1, NTN4, NUDT8, NUPR1, NXPE3, ODAD3, OGT, ORAI1, ORC1, OTULINL, PAAF1, PABPC1L, PALMD, PAQR4, PAQR5, PARD3B, PARD6G, PASK, PC, PCDHA1, PCDHA10, PCDHA11, PCDHA12, PCDHA13, PCDHA2, PCDHA3, PCDHA4, PCDHA5, PCDHA6, PCDHA7, PCDHA8, PCDHA9, PCDHAC1, PCED1A, PCGF3, PCK2, PCLO, PCNT, PDE3A, PDE3B, PDE4B, PDIA3, PDPK1, PDXDC1, PDXK, PERM1, PEX13, PGAP3, PGGHG, PHACTR1, PHACTR4, PHC1, PHLDB1, PHOSPHO2, PIGG, PIN4, PITX2, PKMYT1, PLCE1, PLCG1, PLEKHA4, PLEKHG1, PLEKHG2, PLEKHG3, PLEKHG4B, PLEKHH2, PLEKHO2, PLXNA2, PNKP, PODXL, POMGNT2, POP4, POR, POU6F2, PP2D1, PPIF, PPM1G, PPP1R12C, PPP1R15A, PRDM2, PREX1, PROB1, PSAT1, PSMA1, PSMB7, PTH1R, RAB11FIP3, RAB39B, RAD51B, RANBP6, RAPGEF3, RASA3, RASD1, RASSF4, RBCK1, RBM38, RCAN1, REEP5, RFWD3, RGPD5, RGS10, RGS3, RHOB, RNF168, RNF8, RO60, ROBO1, ROGDI, RORC, RPAP2, RPL19, RPL37, RPS24, RPS29, RPS6KA2, RRM2, RRN3, RSPH14, RTEL1, RTN4R, RUSF1, S100A13, SACS, SAMD12, SATB1, SBK1, SCAF11, SCAP, SCFD1, SCNN1G, SCRN1, SCRN3, SEC24D, SEC63, SEL1L, SEMA4D, SEPTIN5, SESN2, SFN, SH3PXD2B, SH3TC1, SH3YL1, SHARPIN, SIL1, SIPA1, SIVA1, SKIDA1, SLC16A5, SLC16A8, SLC1A5, SLC22A31, SLC2A10, SLC30A1, SLC30A6, SLC31A2, SLC38A1, SLC38A2, SLC5A2, SLC61A1, SLC6A3, SLC7A5, SLC8A2, SLC8B1, SLC9A2, SLC9A7, SLC9D1, SLFN5, SLITRK5, SMAGP, SMAP1, SNAPC4, SNN, SNX8, SOCS3, SOS2, SOWAHD, SP4, SPAG5, SPC24, SPDYE3, SPDYE5, SPIN3, SPIN4, SRGAP1, SSH1, STC2, STIM2, STON2, SUN2, SYNC, SYNGAP1, SYNM, SYVN1, TAOK3, TBC1D16, TBC1D20, TBC1D24, TBC1D5, TBC1D7, TBC1D8B, TBL1X, TCAF2, TCF12, TCF15, TCF19, TCF20, TCP11L1, TECPR2, TEX2, TGFBR1, TGM1, THEMIS2, THSD7A, TIAL1, TICAM2, TICRR, TIMELESS, TMED7-TICAM2, TMEM121, TMEM201, TMEM258, TMEM263, TMEM97, TNFAIP2, TNFRSF10B, TNFRSF11A, TNS1, TOMM34, TOX2, TPGS2, TPO, TPPP, TRAPPC12, TRIB3, TRIM66, TRIP10, TRIP11, TRMT10A, TRMU, TRPV4, TSHZ1, TSHZ2, TTF2, TTI1, TUBA4A, TUBB4B, TVP23C, TVP23C-CDRT4, TXNDC12, TYMS, UBC, UBE2D3, UBE2G2, UHRF1, ULBP1, UNC5B, UQCRC2, URB2, VAV2, VIRMA, VPS41, VTCN1, WDR25, WDR81, WFS1, WNT4, WNT9A, XXYLT1, YEATS2, YIF1A, YIPF6, ZBTB10, ZBTB37, ZBTB38, ZC2HC1A, ZC3H6, ZDHHC14, ZFHX4, ZFP41, ZGRF1, ZIC5, ZKSCAN8, ZMYM5, ZMYM6, ZNF12, ZNF165, ZNF197, ZNF222, ZNF248, ZNF275, ZNF280D, ZNF341, ZNF367, ZNF426, ZNF432, ZNF44, ZNF501, ZNF503, ZNF549, ZNF550, ZNF574, ZNF598, ZNF605, ZNF619, ZNF621, ZNF704, ZNF706, ZNF75D, ZNF780B, ZNF792, ZNF823, ZNF844, ZNRF3, ZZZ3
